Paper: PMC4915959
Gene lists read by software from the paper's tables and supplementary files (Rummagene). Names were converted to human gene symbols, whatever the organism studied; row order is not kept.

Column: main.nxml--Enzyme
Caption: key enzymes involved in metabolic reprogramming in cancers by combining known interactions from literature (**Table 1**)  A list of 40 metabolic enzymes that are involved in metabolic reprogramming in cancersAerobic glycolysis, Warburg effectGLUT1GLUT2GLUT3GLUT4HK1HK2Aldolase APGAM1PKM2LDHAMCT1MCT4Pentose phosphate pathwayG6PDTKTL1GluconeogenesisPCK1PCK2Tricarboxylic acid (TCA) cyclePDK1PDHIDH1IDH2SDH-BSDH-CSDH-DFHME1GlutaminolysisGLS1GLS2Serine, Glycine and one carbon metabolismSHMT2SHMT1MTHFD2MTHFD1LPHGDHPSAT1PSPHGNMTde novo fatty acid synthesisCICACLYACC1FASNSCD
Genes (33): ACLY CIC FASN FH G6PD GLS GLS2 GNMT HK1 HK2 IDH1 IDH2 LDHA ME1 MTHFD1L MTHFD2 PCK1 PCK2 PDK1 PDP1 PGAM1 PHGDH PKM PSAT1 PSPH SCD SHMT1 SHMT2 SLC2A1 SLC2A2 SLC2A3 SLC2A4 TKTL1
